Gene lists read by software from the paper's tables and supplementary files (Rummagene). Names were converted to human gene symbols, whatever the organism studied; row order is not kept.

Genes (6): ALK, BRAF, EGFR, ERBB2, KIT, KRAS
Column: 10.1177_1176935117711940.nxml--GENE_GRADE; 10.1177_1176935117711940.nxml--GENE
Caption: **Table 8**  Machine learning results per geneALKBRAFEGFRERBB2KITKRAS

Paper: PMC5485907
